Paper: PMC11477614
Gene lists read by software from the paper's tables and supplementary files (Rummagene). Names were converted to human gene symbols, whatever the organism studied; row order is not kept.

Column: ijms-25-10402.nxml-Table_2-mRNA
Genes (112): ABLIM1, ABLIM3, ADORA1, AFG3L2, AIFM1, AK4, AKAP1, AKAP6, ALDOA, ANK1, ANK3, APLN, ATP2A2, ATPAF1, CAMK2A, CAMK2B, CHRM2, CHRNE, COX10, COX5A, COX5B, COX6B1, COX8A, COXFA4, CRYAB, CYC1, CYCS, DES, DLAT, DLD, DMD, DSG2, EDNRB, ENO3, FBXO32, GOT1, GPD1L, GRIN2A, GRIN2C, GYS1, HIGD1A, IDH2, IDH3A, IMMT, KCND3, KCNIP2, KCNJ11, KLHL3, LPAR3, MAP3K20, MDH1, ME1, ME2, MRPL15, MRPL33, MRPL35, MRPL39, MRPL50, MRPS22, MRPS23, MRPS33, MRPS9, MYBPC1, MYH14, MYLK3, NALCN, NDUFA5, NDUFA6, NDUFA8, NDUFAB1, NDUFB10, NDUFB5, NDUFS5, NEDD4L, NPPA, OGDH, PDE3A, PDE4D, PDE7A, PDE8B, PDHA1, PDK1, PKIA, PLN, PPIF, PPP1R12B, PRKAA2, PRKACA, PRKAG2, PRKAR1A, PRKAR2B, RAP1GAP, RYR2, SCN1B, SDHA, SGCD, SLC25A11, SLC25A12, SLC25A3, SLC25A4, SLC2A4, SLC39A8, SVIL, TMEM38B, TNNT2, TPM1, TRDN, TRIM54, TRIM63, TTN, UQCRB, UQCRC2

Column: ijms-25-10402.nxml-Table_3-mRNA_Target
Genes (12): AFG3L2, COX8A, CRYAB, GRIN2C, KLHL3, MAP3K20, NEDD4L, PRKAA2, PRKAR1A, SDHA, SLC25A11, TNNT2

Column: ijms-25-10402.nxml-Table_4-miRNA_Number_of_Interactions
Genes (55): ABLIM1, ADORA1, AK4, AKAP6, ANK1, ANK3, APLN, ATPAF1, CAMK2A, CAMK2B, CHRM2, CHRNE, COX10, COX5A, CYCS, DMD, DSG2, FBXO32, GOT1, GPD1L, GRIN2A, HIGD1A, IDH3A, KCNIP2, KCNJ11, KLHL3, LPAR3, ME1, ME2, MRPL35, MRPL50, MRPS33, MYBPC1, NALCN, NPPA, OGDH, PDE3A, PDE7A, PDE8B, PDHA1, PDK1, PKIA, PPIF, PPP1R12B, PRKAA2, PRKACA, PRKAR1A, RAP1GAP, RYR2, SGCD, SLC39A8, TMEM38B, TPM1, TRDN, UQCRB

Column: ijms-25-10402.nxml-Table_4-mRNA_of_Predicted_Target
Genes (15): AKAP1, ANK3, CAMK2B, EDNRB, GPD1L, GRIN2A, MYLK3, PDK1, PLN, PRKAA2, RYR2, SCN1B, TPM1, TRIM54, TTN
